Gene lists read by software from the paper's tables and supplementary files (Rummagene). Names were converted to human gene symbols, whatever the organism studied; row order is not kept.

Genes (137): ABI1, ACSL4, ACTR3, ADAMTS1, AHNAK, AKR7A2, ALCAM, ALDH2, AMPD3, AP2A1, AP2A2, APRT, ARF5, ARPC2, ATP1B3, AZGP1, BCAT1, CALM3, CD44, CHCHD3, CORO1A, CPM, CPNE2, CSE1L, CYRIB, DBNL, DCD, EIF3A, EIF3B, EIF3I, ELSPBP1, EMILIN2, ETFA, EZR, FLG2, GALK1, GDI1, GMFB, GMPS, GNAQ, GNAS, GNB4, GPC4, GPI, H2AC25, H2AX, H2AZ2, H2BC26, H3C1, H3C15, H4C13, HADHB, HBA2, HNRNPH1, HNRNPU, HNRNPUL1, HSPE1, IFIT1, IL4I1, ITCH, ITGA6, ITGAL, ITGAX, KARS1, LGALS3BP, LMNA, LMNB1, LRRC8C, MARCKS, MCHR1, MCM3, MDH1, MSN, MTSS1, MYO1E, MYO1F, NAA15, NADK2, NCAM1, NDUFV2, NME1, NPM1, NPTN, NRP2, PAICS, PARVG, PFKP, PGK1, PHB1, PHB2, PIP, PLAU, PLAUR, PLXNB2, PRPF8, PRRT2, PSMC4, PSME1, PYGB, RAB13, RAB21, RAB6A, RAC1, RFTN1, RPL14, RPL18, RPL30, RPL4, RPL7, RPL7A, RPLP0, RPS18, RPS28, RPS4Y1, RPS6KA1, SDHA, SF3B1, SIRPA, SLC4A7, SOD2, SRP68, SRSF1, SRSF3, SRSF7, STK10, SUPT16H, SURF4, TALDO1, TFRC, TKT, TOMM22, TOP1, TWF2, UGDH, UTRN, WDR1, ZMPSTE24
Column: Table_2.xlsx-Proteins_identified-Unnamed_4
Caption: The abundance of 20 proteins increased and 38 decreased after infection with T. cruzi (**Supplementary Table 2**)  Table containing sequences of the primers selected for the gene expression analysis of human macrophages stimulated with EVs derived from infected or non-infected macrophages and infected with T. cruzi strain Y trypomastigotes  Click here for additional data file

Genes (7): ACTB, GAPDH, IL6, STAT3, STAT6, TLR2, TLR4
Column: Table_1.docx-0-Primers
Caption: were used to analyze gene expression using RT-qPCR; all sequences were from PrimerBank (https://pga.mgh.harvard.edu/primerbank/) (**Supplementary Table 1**)  Proteins identified by LC-MS/MS in EVs derived from uninfected (THP-1) and infected (THP-1 infected) macrophages  Click here for additional data file

Paper: PMC7098991
